Source: Rummagene, which extracts columns of genes from supplementary tables. Genes are given as human symbols even where the study used another organism, and not in the table's order.

Genes (24): ARHGEF1, ARHGEF2, ARHGEF40, ARHGEF17, ARHGEF11, ARHGEF28, ARHGEF7, ARHGEF10, ARHGEF35, ARHGEF5, ARHGEF3, ARHGEF25, ARHGEF33, ARHGEF37, ARHGEF4, ARHGEF6, ARHGEF26, ARHGEF16, ARHGEF12, ARHGEF18, ARHGEF10L, ARHGEF19, ARHGEF39, ARHGEF9
Column: kcam-13-01-1594497.nxml--Gene_ID
Caption: a reverse transcriptase kit (Roche, USA). Primers were designed using the Primer 6 software (**Table 2**)  Primers used for Real-time PCRFAPReverseLPXNVCAM1SH3PXD2BMMP2MMP9ARHGEF4ARHGEF6GAPDH

Genes (9): VCAM1, ARHGEF6, FAP, MMP9, LPXN, SH3PXD2B, GAPDH, MMP2, ARHGEF4
Column: kcam-13-01-1594497.nxml--Name
Caption: a reverse transcriptase kit (Roche, USA). Primers were designed using the Primer 6 software (**Table 2**)  Primers used for Real-time PCRFAPReverseLPXNVCAM1SH3PXD2BMMP2MMP9ARHGEF4ARHGEF6GAPDH

Paper: PMC6527375
